Paper: PMC5578810
Source: Rummagene, which extracts columns of genes from supplementary tables. Genes are given as human symbols even where the study used another organism, and not in the table's order.

Column: v1.xml-Table_2-Protein
Genes (18): ATM, ATR, BLM, BRCA1, CHEK1, CLK2, FANCA, FANCD2, FANCG, FANCI, H2AX, KAT5, PCNA, RAD51, REV1, SMARCA4, UBE2T, USP1
